Paper: PMC3098822
Source: Rummagene, which extracts columns of genes from supplementary tables. Genes are given as human symbols even where the study used another organism, and not in the table's order.

Column: 1471-2407-11-161.nxml--AQP_isoform
Caption: -5 in NSCLC compared to the respective normal lung tissues of 45 patients (Table **2**)  AQP1, -3, -4, -5 and -9 gene expression in 105 NSCLC and normal samples by qRT-PCR dataAQP1AQP3AQP4AQP5AQP9
Genes (5): AQP1, AQP3, AQP4, AQP5, AQP9
